Paper: PMC11701148
Gene lists read by software from the paper's tables and supplementary files (Rummagene). Names were converted to human gene symbols, whatever the organism studied; row order is not kept.

Column: fphar-15-1473213.nxml-TABLE_1-Gene
Genes (8): DRD1 EMX1 EOMES FOXG1 GAD1 GRM2 ISL1 TBR1

Column: fphar-15-1473213.nxml-TABLE_2-Symbol; fphar-15-1473213.nxml-TABLE_2-Gene
Genes (12): APELA CYP26C1 EOMES HOXA10 HOXA9 HR NEUROG2 NR2E1 TFAP2C TRIM63 UGT3A1 VSX2

Column: fphar-15-1473213.nxml-TABLE_3-Gene_symbol
Genes (5): HDAC9 IGF2 NGFR SLC6A3 SPP1
